Paper: PMC11515445
Gene lists read by software from the paper's tables and supplementary files (Rummagene). Names were converted to human gene symbols, whatever the organism studied; row order is not kept.

Column: 12951_2024_2932_MOESM1_ESM.xlsx-up_Test_vs_Control-Unnamed_2
Genes (75): AASS AKAP10 AP1S3 APBB2 ARHGAP12 ASCC3 ATF6 CCT3 CD44 CD99 CDC42BPB CDK13 CEP128 CLIP4 CSPP1 CTCF DDX46 DST DYDC1 EIF2AK4 ERC1 FGD4 FNBP4 FOXK2 FYB2 GNL3 GORASP2 GSE1 IARS1 IL6ST MCCC1 MCM6 MCPH1 MEMO1 MTA1 MTHFD1L NAA15 NF1 NFKB1 NUP155 PARP4 PDLIM5 PLCB1 PPHLN1 PPP6R3 PRELID2 PSMA6 RABEP1 RALBP1 RBM26 RHBDD1 RIT1 RLF SBNO1 SCAF11 SEC13 SIPA1L3 SMARCC1 SRBD1 SSB TANC1 TBC1D22A TENT4A UBXN7 UBXN8 UGGT1 ULK4 USP10 UVRAG WDR37 WDR43 WDR7 XPOT ZBTB41 ZFYVE27

Column: 12951_2024_2932_MOESM2_ESM.xlsx-down_Test_vs_Control-Unnamed_2
Genes (102): ACACA ACAP2 AP1S3 APLP2 ASH1L ATXN10 BRF1 CD109 CDK8 CEP55 COPS7B DARS2 DBT DCUN1D5 DDX17 DDX42 DENND1B DOCK7 EIF2S1 ERC1 FAM169A FAM20B FANCI FAT1 FBXO22 FBXW11 FHIP2A FNBP1 FNBP1L GAPVD1 GFOD2 GRSF1 HIF1A HNRNPA2B1 IARS1 ITGA2B KATNBL1 KDM5B LATS1 LEMD2 LRPPRC MAU2 MDM2 MED13 MINDY3 NAA15 NUP205 NUS1 NVL OTUD7B PBRM1 PBX3 PI4KA PLK1 PPP2CA PRKAA2 PRKDC PRMT1 PSMC6 PSMD2 PSPC1 PTDSS1 PUM1 PUM2 RAB7A RBL1 RBM4 REXO5 RNF115 RNF213 RPL3 RPS6KA3 RPS6KB1 RRH RRM2B SLC35A3 SMAD4 SMARCC1 SMG6 SMURF2 SNX30 SPATS2L SRBD1 STAM TAF4 TASP1 TFB1M TIMELESS TIMMDC1 TMEM127 TMF1 TP53BP2 TPI1 TRAF3 TRIM37 TXNDC11 UBE3C UCK2 YTHDF3 ZC3H7A ZNF292 ZRANB3
